Paper: PMC9789552
Gene lists read by software from the paper's tables and supplementary files (Rummagene). Names were converted to human gene symbols, whatever the organism studied; row order is not kept.

Column: 12887_2022_Article_3804.nxml--Gene
Caption: been identified for many of these clinical features of NS, as reported in Table **1**  Noonan syndrome causative genes and associated phenotypePTPN11NS-MLSOS1SOS2RAF1RIT1LZTR1NRASRRAS2MRASSHOC2KRASBRAF
Genes (12): SOS1, SOS2, LZTR1, NRAS, KRAS, RAF1, BRAF, MRAS, RRAS2, PTPN11, RIT1, SHOC2
